Paper: PMC10940914
Gene lists read by software from the paper's tables and supplementary files (Rummagene). Names were converted to human gene symbols, whatever the organism studied; row order is not kept.

Column: main.nxml-Table_1-Aqueous_ext
Genes (12): ALOX5, CNR1, CYP19A1, FAAH, FABP2, FABP4, MAPK8, NR1H4, PPARA, PPARG, PTPN1, RBP4

Column: main.nxml-Table_1-Hydroalcoholic_ext_50_50
Genes (15): ALOX5, CNR1, FAAH, FABP4, FFAR1, FFAR4, GPBAR1, NR1H3, NR1H4, PLA2G1B, PPARA, PPARD, PPARG, THRB, TNF

Column: main.nxml-Table_1-Hydroalcoholic_ext_75_25
Genes (9): ACE, CYP19A1, FAAH, FABP4, HTR2A, HTR2C, NR1H4, NR3C1, PTPN1

Column: main.nxml-Table_1-Unnamed_6
Genes (20): ACE, ADRA2B, ALOX5, CCKBR, CNR1, CYP19A1, DRD4, FAAH, FABP2, FABP4, HDAC3, HTR2A, HTR2C, MAPK8, NR1H4, NR3C1, PPARA, PPARG, PTPN1, RBP4

Column: main.nxml-Table_1-Unnamed_8
Genes (13): ALOX5, CNR1, FAAH, FFAR1, FFAR4, GPBAR1, NR1H3, PPARA, PPARD, PPARG, PRKCH, THRB, TNF

Column: main.nxml-Table_1-Unnamed_10
Genes (12): ALOX5, CNR1, FAAH, FFAR1, FFAR4, GPBAR1, NR1H3, NR1H4, PPARA, PPARD, PPARG, THRB

Column: mmc4.docx-0-PRDM16
Genes (393): ABCC8, ACACA, ACE, ACOT11, ACVR1C, ADCY3, ADIPOQ, ADIPOR1, ADNP, ADRA2B, ADRB1, ADRB2, ADRB3, AFF4, AGRP, AGT, AIP, AKT2, ALB, ALDH1A1, ALMS1, ALOX5, ALOX5AP, AMY1A, AMY1B, AMY1C, AMY2A, AMY2B, ANGPTL4, ANGPTL6, ANGPTL7, ANKK1, ANKRD26, APOA5, APOB, APOE, APOO, AR, ARL13B, ARL6, ARX, ASIP, ATP10A, ATP10D, ATRN, ATRX, ATXN2, BBIP1, BBS1, BBS10, BBS12, BBS2, BBS4, BBS5, BBS7, BBS9, BDNF, BECN2, BGLAP, BLK, BMPR1A, BRCA1, BRCA2, BRS3, BRWD3, C2CD5, C3, CANT1, CAPN10, CARTPT, CAV1, CCDC28B, CCK, CCKAR, CCKBR, CCL11, CCL2, CD36, CDK5, CEACAM1, CEBPA, CEBPB, CELF4, CEP19, CEP290, CETP, CFAP410, CFAP418, CFD, CFH, CIDEA, CIDEC, CLOCK, CNR1, CNTF, CPE, CPT1C, CREBBP, CRP, CRTC2, CRTC3, CSPP1, CUL4B, CXCL8, CYP19A1, CYP21A2, DACH1, DGAT1, DIO2, DLK1, DMD, DNMT3A, DPP4, DRD4, EHMT1, EIF2S3, ELOVL6, ENHO, ENPP1, ERFE, ERN1, ESR1, ESRRA, F10, F2, F2RL1, F3, F5, FAAH, FABP2, FABP4, FASN, FBN1, FFAR1, FFAR2, FFAR3, FFAR4, FGF21, FGFR3, FLT1, FNDC5, FOXA2, FOXC2, FOXP1, FOXP3, FTO, GAD2, GAL, GATA2, GCG, GCK, GCKR, GDF15, GDF3, GFRAL, GH1, GHRL, GHSR, GIPR, GNAS, GNB3, GPAT3, GPBAR1, GUCY2C, H6PD, HACE1, HCRT, HDAC3, HGF, HMGA2, HNF1A, HNF1B, HNF4A, HSD11B1, HSPA1A, HTR2A, HTR2C, IAPP, IFT172, IFT27, IFT74, IGF1R, IGF2, IGF2BP2, IKBKB, IKBKE, IL13, IL18, IL1RN, IL6, IL6R, INPP5E, INPPL1, INS, INSIG1, INSIG2, INSR, IRS1, IRS2, IRX3, IRX5, KCNJ11, KCNJ5, KDM3A, KIDINS220, KISS1R, KMT2D, KNG1, LACTB, LAS1L, LEAP2, LEP, LEPR, LEPROT, LIPC, LIPE, LMNA, LPIN1, LPL, LRP1, LRP5, LRRC8A, LZTFL1, MAGEL2, MAPK3, MAPK8, MAPK9, MC3R, MC4R, MCHR1, MCHR2, MECP2, MEGF8, METRNL, MFN2, MGAT2, MKKS, MKS1, MOG, MOGAT2, MRAP2, MSTN, MTMR9, MYT1L, NCOA1, NCOA2, NDN, NEIL1, NEUROD1, NFKB1, NHLH2, NIN, NLRP3, NMU, NNMT, NOS2, NOS3, NPFFR2, NPY, NPY5R, NR0B2, NR1D1, NR1H3, NR1H4, NR3C1, NRIP1, NRP1, NSD1, NTRK2, NTS, OFD1, OGG1, OGT, PAX4, PCSK1, PDE11A, PDE3B, PDE4D, PDSS1, PDX1, PHF6, PHIP, PLA2G1B, PLA2G2E, PLA2G7, PLIN1, PM20D1, PMCH, PNPLA2, PNPLA3, PNPLA6, POMC, PON3, POU3F4, PPARA, PPARD, PPARG, PPARGC1A, PPARGC1B, PPY, PRKAR1A, PRKAR2B, PRKCH, PRMT7, PROK2, PROP1, PROX1, PSENEN, PTEN, PTGS2, PTPN1, PTPN11, PTPRF, PYY, RAB23, RAB39B, RAI1, RBMX, RBP4, RETN, ROBO1, ROCK1, RPS6KA3, RPS6KB1, RUNX1T1, SAT1, SCD, SCG3, SDC1, SDC3, SDCCAG8, SERPINA12, SERPINE1, SETD2, SFRP5, SGIP1, SH2B1, SH3KBP1, SHANK3, SIM1, SIN3A, SIRT1, SIRT6, SLC27A4, SLC27A5, SLC2A2, SLC2A4, SLC30A8, SLC6A14, SMAD4, SMARCA2, SORBS1, SORCS1, SPG11, SPP1, SQSTM1, SREBF1, STAT3, STX16, SUFU, TBC1D1, TBK1, TBX1, TBX3, TCF7L2, TFEB, TGFB1, TH, THRB, TLR4, TLR5, TMEM18, TMEM67, TNF, TRAPPC9, TRIB3, TRIM32, TTC8, TUB, TULP1, TWIST1, UBE3A, UCN, UCP1, UCP2, UCP3, USF1, USP8, VGF, VPS13B, WFS1, XBP1, ZNF711
